Source: Rummagene, which extracts columns of genes from supplementary tables. Genes are given as human symbols even where the study used another organism, and not in the table's order.

Genes (33): VIM SMG1 E2F7 FOXA1 WNT3A CCND1 FBXW7 TRAF6 FOXM1 PNPLA2 FOXO1 ARHGAP18 NAP1L1 ST7L PTEN BTG2 HDGF CELF1 AGR2 CD151 MMP9 CHEK1 POU2F1 MAPK1 YY1 AGO2 DCAF4L2 EIF6 ANXA11 NCOR2 FOXL1 USP22 KLF14
Column: ijms-22-10630.nxml--Target_Gene_of_miRNA
Caption: on the contrary, those that bind to inhibitor miRNAs play the role of promoters (**Table 1**)  Recent studies on the role of lncRNA and miRNA networks in hepatocellular carcinomaEZH2, β-catenin; SIRT1FOXA1SOX4; ARHGAP11AUSP22ARHGAP18AFP, ZEB1ZEB1, ZEB2WNT3AMMP9HDGFCD151MAPK1Snail1ATGLLIMK1; CTNNB1POU2F1ANXA11NAP1L1CELF1AGO2CHEK1EIF6E2F7DCAF4L2TRAF6Rab23AGR2YY1FOXM1CCND1FBXW7FOXL1PTENBTG2SMG1FOXO1KLF14ST7LvimentinEphA4NCOR2

Paper: PMC8508708
